Gene lists read by software from the paper's tables and supplementary files (Rummagene). Names were converted to human gene symbols, whatever the organism studied; row order is not kept.

Genes (300): IL34, RNF11, LYNX1, CRABP2, A2ML1, TMEM79, CDK5R1, ATOSA, ZNF426, SBSN, ELOVL4, GBP6, CMKLR2, P2RY1, SERPINB4, TGM5, GNA15, NOD2, ATP13A4, LYPD3, CNOT1, SAMD9, SERPINB8, ARHGAP10, SOX15, PAX9, ZDHHC21, RAET1G, EVPL, KCTD1, ALOX12, BNIPL, ANXA8L1, CDKN2B, NECTIN4, TMEM40, ARHGEF4, BBOX1, SPINK8, ADGRF1, MREG, AQP3, VSNL1, ZBED2, MICALL1, TP63, SFTPD, KRT6B, CLDN17, PKP1, ABHD5, ZNF431, HES2, TPRG1, ABLIM3, NLRX1, CRNN, ESPL1, SPINK5, TMEM154, CLIC3, ZNF385A, KLK11, DDI2, PPP2R2C, ZNF433, S100A8, CYP4F22, DSG3, HSPA2, UBE2H, CCNG2, CLCA2, VSIG10L, KLF8, SASH1, SEMA4A, SPTBN2, SYNPO2L, LGALS7, PDZD2, AIF1L, MOSPD1, SACK1C, RRAGD, PTN, ENDOU, S100A13, BEX4, LTB4R, CDA, TMPRSS11D, CSTA, SERPINB3, KCNK7, VAT1, RHOV, BNIP3, DSG1, NCKAP5, SHROOM2, RASAL2, KPRP, S100A2, HSPB8, GPR87, DMKN, DLK2, IRX4, MPZL2, BDKRB1, TIAM1, RNF222, PAK6, IGFL1, MAL, GJB5, MID2, PTPN13, ARL4D, TGM1, GNG4, IL36A, HLF, GYS2, DUOXA1, PRSS27, RHCG, RGMA, SPRR1B, GRHL3, DUSP22, CTTNBP2NL, SPRR3, SNX24, WDR26, CYP2E1, LY6D, TLE3, RIT1, HOPX, KRT80, ALDH3B2, SCEL, PARD6G, LY6G6C, ATP6V0A4, SPRR1A, RANBP9, TRIM6, PPP1R3C, SLURP1, GJB6, TIPE3, ARSF, RASGRP1, CAPNS2, KRT15, TRPS1, POU3F1, TMPRSS11A, ADAMTSL4, CERS3, GRHL1, TFAP2C, CYP4B1, KRT13, NDRG4, UBE2G1, CBR3, ANXA8, PPL, MAF, DSC3, TPD52L1, S100A9, ZNF425, DUOX1, CRISP3, FBXO27, GSDMC, KAT2B, CSNK1E, CWH43, MUC15, CRYAB, ANKRD35, FGF11, DLG2, KLK12, FMO2, TMOD3, PARD3, CNFN, RNASE7, CALML3, KAZN, PLCD1, RORA, FNDC4, CRYBG2, YOD1, PLD2, KRT5, DAPL1, MTSS1, DOCK9, COXFA4L2, ZNF185, IVL, ZNF365, URGCP, FRMD6, UPK1A, WWTR1, ATG9B, KCNG1, SLC2A6, KRT4, TGM3, LGALS7B, ELL2, GPC1, CLIP4, SACK1A, ADK, EHD3, CST6, MINDY1, KRT6C, PLAAT1, CA12, KLK10, BNC1, SEPTIN10, OGFRL1, WDFY2, NECTIN1, ZNF750, BARX2, SPRR2A, DST, CPA4, SLC9A9, DKK4, CYP11A1, ACP3, PYGL, PITX1, EPHX3, SPTLC1, SECISBP2L, CLCA4, CLDN8, SUSD4, SLC39A2, CERS4, IL20RB, CRCT1, CALML5, SH3GL3, MBD2, TUBB6, SPINK7, CUL4B, SYNGR1, TENT5B, ACYP2, SLC22A17, INPP5A, WDR47, ECM1, XG, TCP11L2, SRPX2, PPP1R13L, SULT2B1, SLC16A6, CALB2, PADI3, ALOX15B, SNX31, USH1G, SLC13A4, SERPINB13, WNT4, DAPP1, KLK13, IL1RN, ALDH4A1, NCCRP1, EFS, ARHGAP6, GAB1, DENND2C, LYPD2, SERPINB2, PRRG4, ITPKC, KRT78
Column: main.nxml--Gene
Caption: transcripts that are strongly coexpressed with SOX15 in the normal esophagus (r > 0.81; **Supplementary Table 2**)  Genes Coexpressed With SOX15 in a Large Collection of Primary Esophagus, Barrett’s Esophagus, and Esophageal Adenocarcinoma Specimens (r > 0.81)SOX15GRHL3FAM46BZNF750LYPD3CAPNS2IL20RBBNIPLANXA8L2GPR87TMPRSS11DLY6DLASS3CLCA2PKP1KRT5GSDMCTMEM40FAM83CTP63DSC3TGM5TMPRSS11AGJB6KLK13LYNX1SPINK5ENDOURNF222PRSS27KRT78CRCT1SCELA2ML1SLURP1c9orf169CSTAMALKRT6CARHGAP6DSG3TGM1SBSNSPRR1BCLCA4CALML3RHCGKRT4SERPINB13GBP6NCCRP1TMRSS11BCNFNTGM3CRNNHSPB8SERPINB2S100A2LGALS7BLGALS7DUOX1DUOXA1CSNK1ECLIC3HOPXSERPINB4SERPINB3ECM1Trim29SLC39A2RAET1GAQP3TMEM154GNA15SULT2B1ALDH3B2EVPLGRHL1KAZPITX1TMEM79DENND2CVSIG10LZNF185PPLGJB5KRT15c10orf99EPHX3AIF1LCRABP2PPP1R3CZNF365CPA4SPINK7RNASE7LOC643479TIAM1ARL4DLASS4IVLP2RY1DLK2ANXA8BBOX1CYP4F22SCNN18MUC15CWH43CALML5CST6FAM83ACDAKRT80LYPD2FGF11PPP2R2CTLE3DOCK9PLD2PYGLBNIP3TUBB6NDUFA4L2BDKRB1NDRG4CBR3SLC22A17SRPX2FRMD6MID2EFSPARD6Gc3orf54RGMARRAGDANKRD35TNFAIP8L3ELOVL4CRYABGPC1ZNF385AWDFY2NOD2PTPN13TFAP2CCDK5R1VSNL1MICALL1PAK6PVRL1PVRL4ITPKCSPTBN2SAMD9AIM1LPLCD1NLRX1MPZL2PRRG4PPP1R13LURGCPXGHES2c12orf54IRX4DSTBNC1ARHGEF4DMKNKLK10LTB4RCYP2E1KCTD1ATP13A4ATP6V0A4RASGRP1TRIM6SHROOM2CLIP4KLK12S100A8S100A9KRT6BSPRR3KRT13SPRR1ASPRR2ANCKAP5GPR1CDKN2BLOC653110SFTPDFBXO27ZNF433CA12WNT4MTSS1WDR47ELL2RORASLC9A9SEMA4AMAFBEX4SERPINB8ZDHHC21ZNF425SNX24ALDH4A1NOTCH2NLDUSP22MBD2C4ORF3CNOT1CTTNBP2NLCUL4BADKMOSPD1PDZD2CAB39PZNF431RASAL2TMOD3ARHGAP10DAPP1SLC2A6ZNF426RIT1UBE2HSPTLC1KAT2BSECISBP2LKIAA1370RNF11WDR26RANBP9ABHD5YOD1SEPT10UBE2G1SASH1GAB1PARD3RSC1A1TPD52L1IL34HRASLSESPL1TRPS1KCNG1HSPA2ABLIM3FNDC4VAT1FLJ11235DKK4WWTR1ATG9BPADI3SYNPO2LTCP11L2CCNG2GPR110SPINK8GYS2INPP5AILI2AUPK1AKCNK7CYP4B1SYNGR1OGFRL1SLC16A6HLFDLG2CYP11A1PTNBARX2CLDN8RHOVC1ORF161SNX31ACPPS100A13USH1GGNG4ADAMTSL4SLC13A4POU3F1IL1RNIL1F6KLK11MREGZBED2CALB2ALOX12CRISP3EHD3ACYP2C2ORF54KLF8KREMN1TPRG1PAX9SUSD4DAPL1ARSFALOX15BC18ORF26FMO2FAM63ASH3GL3LY6G6CDSG1CLDN17KPRPIGFL1

Paper: PMC4620585
